Paper: PMC12531009
Gene lists read by software from the paper's tables and supplementary files (Rummagene). Names were converted to human gene symbols, whatever the organism studied; row order is not kept.

Column: scdxxbyxb-56-4-1120.nxml-表_1-Gene
Genes (11): IRF4 EXOC2 KITLG TYRP1 SLC24A4 OCA2 HERC2 MC1R TYR SLC45A2 PIGU

Column: scdxxbyxb-56-4-1120.nxml-表_2-Gene
Genes (11): SLC24A4 HERC2 DEF8 SLC24A5 RALY ASIP TYR OCA2 BNC2 MC1R ANKRD11
